Paper: PMC4936059
Gene lists read by software from the paper's tables and supplementary files (Rummagene). Names were converted to human gene symbols, whatever the organism studied; row order is not kept.

Column: zmb1920.nxml--Polypeptide
Caption: the mean value in the control cell lines. As shown in Fig. 5 and **Table 1**  Usage of alanine codons in human mitochondrial genes and relative polypeptide levels in mutant cell linesND1ND4CO2ND6CYTBATP6CO1ND5CO3ND2ND3ND4LATP8
Genes (11): MT-ATP6, MT-ND4L, MT-ND6, MT-ATP8, MT-CYB, MT-ND5, MT-ND1, C2, MT-ND3, MT-ND4, MT-ND2
